Paper: PMC5948821
Source: Rummagene, which extracts columns of genes from supplementary tables. Genes are given as human symbols even where the study used another organism, and not in the table's order.

Column: 13287_2018_848_MOESM1_ESM.xlsx-Sheet1-Transcript_name_Gene_ID
Caption: System (Applied Biosystems). The primers used in this study are presented in Additional file **1**  Primers. (XLSX 11 kb)
Genes (12): PCGF5, EBF3, EBF1, DLX1, BHLHE41, INSM1, ACTL6B, SNAI2, CECR2, DLX2, TWIST1, EBF2
